Paper: PMC11026401
Gene lists read by software from the paper's tables and supplementary files (Rummagene). Names were converted to human gene symbols, whatever the organism studied; row order is not kept.

Column: 41598_2024_Article_59197.nxml-Table_3-Symbol
Genes (9): BST2, CCL5, CSF1, GBP4, IL10, IL7, RTP4, SELL, TNFSF10
